Paper: PMC6520385
Source: Rummagene, which extracts columns of genes from supplementary tables. Genes are given as human symbols even where the study used another organism, and not in the table's order.

Column: 41467_2019_9511_MOESM7_ESM.xlsx-Sheet1-Unnamed_6
Caption: genes for ectoderm, mesoderm, and endoderm differentiation markers, respectively (Fig. 2a and Supplementary Data **3**)  Supplementary Data 3
Genes (100): MPPED2 BCLAF1 SLC7A8 TFPI DHDH API5 CDK6 ITFG2 PCLAF AIFM2 PXDNL WNT10B RABGAP1L CHGA KLK5 SRSF3 PCDH9 GPAM FGFR4 SLC25A4 TAF13 ZFX BRWD1 KREMEN2 CBLC SORBS2 ATP8B3 ZNF506 ADI1 MYL5 PTX3 ST8SIA3 RPS21 CIDEB ZFP3 DDI2 CNFN ING5 STON2 MBNL3 SMC3 NECTIN3 TMEM43 SPAG9 ALG13 PARD6B YAF2 DCAF8 RIGI CHD9 CFAP20DC SALL3 TCF12 KIF21A ING3 CRYZ NRP2 KCNH5 MRPL43 STXBP5L RABL3 EIF3C ZNF326 ZNF572 PTN ALPK3 TM4SF1 PKIB FBN1 WDFY2 PRICKLE1 TRIM2 ZNF585B DCLRE1C LUC7L3 LAMP5 IDS RHOBTB2 CCDC160 DRC8 SYCP1 APOBEC3B MBNL1 RIOK3 NME5 NAP1L5 METTL6 NUP98 MEIOC SH3PXD2A CSNK2A1 CAT NR3C1 POLQ ARHGAP36 TRIM4 DGKI NGDN SLC25A34 CD47

Column: 41467_2019_9511_MOESM7_ESM.xlsx-Sheet1-Unnamed_14
Caption: genes for ectoderm, mesoderm, and endoderm differentiation markers, respectively (Fig. 2a and Supplementary Data **3**)  Supplementary Data 3
Genes (83): ST8SIA4 CHP2 INVS EN2 AJAP1 NR3C2 ADCY8 SCNN1G KCNQ5 SCGB3A2 TNFRSF11B STOM BBS9 PCDH9 DDX3Y OSBPL11 CLC NHS CDK6 SALL3 ITPKB XPNPEP3 CPNE8 CRACR2B ZNF385B CCDC169 FBN1 CTCFL QNG1 ILRUN GALNT3 CYP1B1 APCDD1L MED13L SPIRE2 DRC8 COMT SOHLH2 GPAM TNNC1 DLG2 KLK8 SRY CORO2A LARP4 SOX15 ACSM3 CBLC C3 LHX8 FOXG1 TRIM22 CAT ASCL1 LHFPL6 FKBP11 UBR5 CHRM3 NTN4 SLC6A15 LRRC34 ART3 SORBS2 RBMS3 TCL1A PCDHB11 KDM5D DPPA5 NXPH2 CASZ1 COCH SYNPR GSAP RAB3B DPEP3 LY75 ECHDC3 PTCH1 DCC KLF12 TEK FAM221A TMSB4Y

Column: 41467_2019_9511_MOESM5_ESM.xlsx-Sheet1-Unnamed_3
Caption: with each cell line’s in vitro differentiation potential using the rank correlation method (Fig. **1**)  Supplementary Data 1
Genes (1674): ZNF148 ANKRD33B RAB17 ASPM STAG2 PLA2G4C APCDD1L ALG10B TCERG1L ZBBX CXCL1 SLC30A7 GREM1 ARHGAP32 VMA21 ALDH1A3 EPHA4 ANKRD28 BDP1 GYG2 BRWD1 ABHD12B ZBTB1 TSPOAP1 TLE4 PDP1 TFAP2B U2AF1L4 KDM5D NEGR1 CD1D ZNF248 RPS24 KIF1A RPS4Y1 CDK19 RPL5 ZNF829 ZNF350 LSM14A ARHGEF10 TNRC6B ARID2 RAB12 RASGRF2 MCF2 SGSM2 RBM15 RIOK3 DPPA5 TMTC3 ZNF568 KLK8 ANAPC5 CYP1B1 HSPB2 ZNF623 CCDC177 TMEM33 PCNP RPS21 NPTXR AGFG1 MFSD6 KLHL4 PM20D2 CALCRL C3orf38 CFAP95 SLC39A4 ERVH48-1 DISP1 OLFM3 PSD3 APOBEC3B TOX4 ZNF763 SNRPB2 SIT1 SIK3 ZFP91 RPL10L MDFIC SLC39A6 LRP2 RHOBTB3 TIMP4 PRR14L GARIN5A CH25H UGGT2 MED17 FOXA2 ZC3H12C RANBP2 PPARA PIF1 MAMSTR MSI2 TRHDE MTBP FZD10 THEMIS INO80D TUSC1 SLFN13 XG GPD2 SLC25A36 PIGC WIF1 C2orf72 SLC30A8 XPO7 SLC22A3 BST2 SIRT4 MEIOB SMC5 TRIM4 TIA1 SDK2 HLA-DPA1 GJC1 GARIN1B STXBP5L CBL TBL1X ARGLU1 OFD1 ELP2 GGA1 ZFAND5 UGGT1 ZNF704 KREMEN2 ZFP2 TUT4 ILRUN DCLRE1C PCLAF MDH1B ZNF572 KCNH5 EIF1AY DHX9 SRY HHEX G3BP1 PLEKHA2 NR2F1 MT1X DUSP4 FMNL2 GABRG2 RAB3C NPTX1 RHOH SETD2 LRRN3 TTC27 DDI2 STRAP KCNQ2 METTL27 PRUNE2 PI15 SPAG9 THUMPD3 PDCD6 CLP1 SLC44A1 TAF15 H2BC12 LHX2 POU2F1 SDAD1 C6orf141 TLE2 NPIPB3 NCAM1 CAV1 STS VSNL1 LPL ING3 NODAL STT3B ATP1A2 RGMB IL15 TFPI2 MAP4K1 CDH8 BHMT2 PPP1R10 KLK7 SERPINE1 ATXN7L3B KLF9 CADM2 CCL28 SPATS2L IZUMO2 NFYC ZNF362 SCIN LARP1B C19orf33 LRRC61 ZNF721 PGAP1 TAFA5 NR3C2 CD151 NR5A2 PTCH1 ACTG2 PDE12 RARRES2 CTTN IRX1 NF1 NUPR1 CCDC110 NIBAN1 GABRP KLHL14 LSM14B PCDH10 ID2 ALKAL2 KNL1 ENPP1 VEZT KHDRBS2 SORL1 RBBP6 MYO3B USP9Y TRAM2 AFF4 YPEL1 KDM6A CAT ZNF681 SFRP1 ZNF354C ID1 CCDC152 MIS18BP1 WNK1 CXCL2 RASSF8 MT1H PLPPR4 MECOM SGMS2 ZFHX4 SMG1 TAF9B AURKC HNMT SCAF11 MAP7D3 PBRM1 PDLIM3 KLK5 NUP188 PTPRG ART3 KLK10 CDS2 ALMS1 FNDC3A CAVIN3 ZNF85 TEAD1 YTHDC1 DPEP1 PKLR VPS35 PCDH8 FAM184A OR7D2 TM4SF1 CCT8 THAP2 TAGLN CAPN6 RFX4 GNRH1 PCDHB15 SHISA3 FGFR3 TRIM22 ANO4 DNAJA4 CCDC18 P2RY1 TRMT13 SCG2 CDHR1 RASAL2 TEK SCGB3A2 UTS2 OAS3 METTL6 ZNF229 PON3 MT1F DEMA1 SLC7A1 UBN1 MACROH2A1 MYOCD ULK4 NUP58 GDA TMEM144 IFT22 CCDC160 QPCT PIGX ZC3HAV1L MUC20 CAPN2 MEIS2 PNISR PRTG RDH11 GPX2 DENND4C ACTR2 CDK10 EIF4A2 DGKI VAPB M1AP SUN1 SYT7 CTSF INHBA GTF2A1 RIN2 CSMD2 ZNF605 MED13L CIDEB MGAT4C BNC2 SMCHD1 PTPN21 DNAJC24 PTN EP300 ZNF660 CSNK2A1 PSIP1 SLC16A1 DAZL ZNF814 ANKRD22 CAPN13 AHRR PPFIBP1 LAMA3 COMT NID2 ERCC4 FGFR4 TMEM67 NNAT HECTD1 TYW3 CAV2 CDH7 SOX15 LUZP1 FA2H CRABP2 STOM EGR3 DDR2 COL12A1 FABP7 MORF4L2 MFNG MADCAM1 TPPP INPP4A RAB3B PHACTR2 EOMES ZNF117 ZNF850 SYNPR SLC26A6 DGCR2 CHGA GRIK3 ALG13 EIF2AK4 ST3GAL6 NUP98 CORO2A KIRREL1 ZFP57 TMEM255A CLMB SLF1 AMBP USP34 PCDHB12 CALU SEMA6D ACOXL NEBL SLC52A3 UCKL1 DZIP3 ENTPD4 SLC38A1 ATP8B1 IRAK4 UBN2 UQCRC2 MOB1A IQGAP1 ZNF280B VSIG1 DHFR2 LTB4R DENR CD70 DCBLD2 SALL3 NAPRT GPAM EVI5 TRIM2 CHCHD2 CPT1A ACADSB CEP19 NAP1L5 BMP2 ELP5 GABRB2 PRKRA MAML2 POU3F2 ANTXR1 COL13A1 GSTT1 CHP2 ROR2 H2AC6 ZNF160 LMO7 NRK AP3B2 ZYG11B NDUFS8 RBAK CCDC141 AFP SETD9 LIX1 MYSM1 RFX7 LTBP1 ATP2C2 LRFN5 SQLE PDK1 GSTT2 ACVR1B ZNF718 SON RWDD2B ARHGAP23 GDF3 HTR1F CASZ1 NBPF1 LTV1 APCDD1 ZNF469 MZT2B ICE2 NR3C1 ZBED6 JAKMIP3 CEP89 LARP4 ATXN3 PEX6 ZNF483 SNRPN SLC25A34 RC3H1 PGF EHBP1 DESI2 ZIC1 PHTF2 BOD1L1 TFPI PRRC1 EPHA3 IGDCC4 SP140L HMX2 UTY FAM110C CLASP2 PPP2R5C WASL VLDLR UBA1 RPS27L CFLAR TCAF1 ME1 MYOZ1 THNSL1 CSNK1E SBNO1 CBR3 RNF34 DHX57 MVD ID4 PRDX2 MAF ESRRG IFI35 SRCIN1 CAMK2N1 PPP1R17 ADGRV1 DPY19L2 PCDH17 IFIH1 CCDC186 FAM111B LAMC2 IGF2BP3 VPS37A NFE2L2 SP3 RPL7 MAP4K4 TFAP2C DMAC2 QKI TCF12 RYR2 EED SLC16A3 MAB21L2 ZNF280D PSMB7 CDH10 SKIDA1 CEP44 CTBP2 CFAP20DC SLC16A7 GNAQ ZNF132 CEP295 HPGD DPPA3 DPEP3 FBP1 RSPO3 CYCS SERPINB9 KMT2C DOCK7 RHOQ TXNIP MYH14 ZDHHC11 PDS5B ABCC5 INF2 ABHD12 ASTE1 UHMK1 USP12 RAB20 NAPB DLG1 TASOR2 MBNL3 AKAP14 PTAR1 TRIR JMJD1C TNFSF9 AGAP4 RIGI CELF2 LRRFIP1 SH3BGR DNAJC12 WNT10B GPC4 N4BP2 DPYSL5 TAC1 MTUS1 TASL GPBP1L1 CEP350 HELLS SLC15A4 INTS14 PPM1A NCOR2 ATP8B3 DHX36 WASF2 SYNCRIP ZNF770 CLC PDCD4 WNT8A BTBD17 SERPINB4 CFTR DYNC1H1 TTC3 NAA25 MAP1B SRRM2 ZFP3 TMEM163 GALNT3 PNRC1 TEDC1 CHURC1 POLI VPS13B CLEC4G SLC16A10 UBE2D3 LIPA RABGAP1 KLF12 WDR4 PCM1 SEC14L4 NBN KLHDC8A TNFRSF8 KIF13A PHC2 ZNF207 SF3B1 LPP RNPC3 TNIK PCDH11Y MAGI2 TTC28 EME2 JUN CDC42BPA DRD2 BAG4 ITGB8 LEFTY2 SPIB ZNF506 FAM76B TPR LGI1 RPAIN ASXL2 TSLP ZFP64 SH3PXD2A MALL USP25 TRIO SYNPO2 USP3 FANCB FAXDC2 GABRA1 DUSP6 ZNF385B H1-0 CALCR TAOK1 UBQLN4 BRD8 COL6A3 SPP1 HSPD1 SIX3 CYP2B6 LY75 ACTA1 GTPBP10 SRRM4 ZBTB24 SPEN COLEC11 ARRDC3 LCOR PAPOLA SIAH1 PCDHB16 PKDCC POMZP3 ATRX RUFY3 SKIC3 PCDHB11 RESF1 PABPC4L ZNF254 PABIR3 GAL RFLNB SMARCA4 C5orf58 EPOP SCUBE3 PTX3 HES5 RBM24 NES ZNF677 WTIP TRPM4 ATF5 MYL12A RHBDL3 CD47 QSER1 SUPT16H G2E3 UQCC5 DDX56 CEP128 FGFR1 ARL4C DLGAP4 STK4 SLC10A4 TOP6BL MAP2 TMEM47 MCAM SLC2A8 DLG2 MKX XRCC5 FAM120A SHISA2 PDGFRA SPTLC1 FAM20A MAPK10 NSD1 PLEKHB1 CDC42EP5 AIF1 ARHGEF26 SLC38A4 NTF3 USP51 MPPED2 LEFTY1 LYNX1 OBSCN PHF3 C16orf89 NRP1 ZFYVE16 SYNJ2 SPON1 SMIM24 ST8SIA3 MAGEA6 DDX50 CCNA1 EDNRB EN2 RBM6 RBM26 PCDH7 ZNF493 FZD2 GOSR2 NSF TNFAIP6 STYX TNNT2 EIF4G1 ZNF641 REPS2 CALCA TRIML2 SPIRE2 PKNOX2 MAP3K8 PLPPR3 SLC6A15 PRKD3 CCDC125 ZNF439 CSPG5 PAK3 EHMT1 AIFM2 RNF128 RLIM WNT4 TRPM3 SPTSSB FEZF2 FIBIN TSLIG3A DUSP23 LRRK1 PRPF6 CDC27 ROBO2 ZXDA METTL21A CUZD1 LRP12 MAP4 ZNF300 MEIOC LRRC55 LAMP5 KLF4 POU3F1 TTN PTGR2 OSBP MTMR9 THSD7A FAM221A PCDHGA4 MT1G COL1A1 CBR4 DRC8 PRKG1 PDXDC1 DHFR RAI1 TRIM58 LMO1 FBN1 C5 DLK1 HHLA1 ARHGAP18 LMCD1 THY1 FAM24B GNAS NFATC2IP ZFY WDR59 FBXL3 ZNF578 PDE4B SPG21 NUMB MAMDC2 IL12RB2 RAD23B PCDHB7 GUCA1A MT1HL1 NQO1 NEK1 RIF1 FBXW12 POLR2J2 FGF13 ZEB2 ADGRL3 SOCS3 ARRB1 S100A6 MAFB PTK2 TXNL1 RPA4 LPGAT1 RBM43 ATF7IP PAWR U2SURP IGFBP3 ANKLE1 CDX4 PTGR3 THRB MED13 FOS PTPN13 RASEF EMX2 FAM3C MUC4 RABGAP1L ZNF528 COCH SYK MYO1B TAF13 CHMP4C SCAF4 INVS NFAT5 KCNT2 STMN2 HS6ST2 CYP26A1 PLAAT3 ZNF638 FLRT3 CST6 TRIM61 TSHZ3 GADD45B BCOR EGR4 NTN4 FILIP1 CDH9 ASTN1 CMTM5 SMOC1 LSG1 SYTL2 DNMT3A DPPA2 TMEM74 CTCFL NADK2 ARHGAP36 ASPH PHF6 FABP6 SERPINB3 EZR FGF4 CFAP69 IRX5 PARD6B ATP10A MTCL2 CFAP300 WDFY2 LIMCH1 CITED2 TRAPPC10 CLCN5 SLC7A5 TFAM NBPF10 IGFBP5 PIEZO2 B3GLCT RNF213 RUFY2 PKIB SMAD4 TNFRSF10C ING5 SP5 PCBP2 FAM171B SELENOH PAGE4 RBM25 EGR1 MBTD1 SYCP1 FREM2 TMCO4 AKAP7 SOX1 PRICKLE1 NME5 PPP6R2 MBNL1 FOXG1 NRP2 SLC6A16 ZNF311 AKAP11 FOSL2 CPAMD8 PCNT MRPL57 CNOT7 EWSR1 QNG1 THRAP3 ACTN3 RLN2 HSPA2 TP53BP1 LHFPL6 EXOSC1 ATP11C SRSF7 TRA2A ACSM3 CEP290 SLC35E1 OPRK1 BCL11A HELB CDH11 CAND1 BCO2 ZNF37A ECPAS SLC39A8 TBC1D22B ZFX USP22 PROM2 CXCR4 IDS SYNJ2BP PLAGL1 ARHGAP8 ADGRE2 TCL1A JAK1 NAPEPLD DKK1 NLRP12 MLLT6 RSRP1 PRKAA1 CDKL3 CIRBP ADI1 DOCK4 MAP7D2 FUS WFDC1 NAA15 RBFOX1 NLN ONECUT1 CDK13 VTCN1 KLHDC7A GIT2 UGCG PAPPA CCKBR NFATC1 NTM TM4SF18 HNRNPD CPNE4 CCDC71 RALGAPA2 PSME4 FRZB DNM3 PIK3R1 CYP27C1 NKX3-2 GLYATL1 ABCG2 SCNN1G PCSK9 FJX1 RGS5 FSTL1 BANK1 SMIM43 RBPMS SKIC8 PAX3 DNAJC3 FLT1 TMEM132D PPA2 MAGEA4 CHM ZNF667 SPART WASHC4 RPL31 REST DCAF13 ERG MME IGFBP7 MED6 PTPN4 MACROH2A2 DACT1 CDCA2 ERLIN2 SOS1 ILF3 ITPKB EML4 SLC12A1 LRRC37A3 HSPH1 GRIA3 ANXA1 OTX2 OTUD4 UBR5 HNRNPH3 NGDN IWS1 TPM4 RIPOR2 PXDNL GRM8 FKBP11 PDE10A TMEM88 SYT2 SOX9 SIKE1 H1-5 WLS SOAT1 MACF1 ANKRD7 GRHL3 SGK3 PLCB4 ESCO2 VCAM1 ASB9 LARGE1 ZSCAN23 CYP4V2 EXOC7 SAMD4A NECTIN3 IGSF1 DCAF7 NHS ZNF880 CEP135 PVALB KLHL8 MRPL39 IAH1 TACR1 ERC1 CCN1 TOP3B ZNF326 MAP1LC3C THBS1 ITFG2 USP10 CDH6 CTHRC1 PCDH9 HNRNPU ELOA NEDD9 LRRIQ3 MTCP1 COL9A3 CLDN11 CFDP1 SCD AK2 IL6ST PAPLN YAF2 LRCH3 CNR1 ACKR3 KICS2 VIPR2 ADAMTS1 NASP OR52A1 C2orf80 COX17 DOCK11 HACD2 ASCL1 NAIP API5 FST FGFR1OP2 PF4 CDCA7 NFIA SRSF3 CDK6 COL1A2 TMEM267 TSPYL5 ZC3H11A FBN2 CPE IFITM1 NAT2 ECHDC3 PCDHA2 RHOU ZMYM2 EIF3C NDUFS1 MYL5 HDAC9 IFI16 FNBP4 CNTN4 IRX3 MDN1 SLC25A43 XPNPEP3 PATJ MT2A LARS1 PDE4C STRBP TRIM59 KLHL24 MAN1A2 PCDHA6 EIF1AX DCAF10 AP1S3 CLIP1 TNNC1 NCS1 SYNE2 AKAP9 RBM22 GLT1D1 SHISA9 PDGFA NMT2 CD40 LRRC58 OSBPL8 GPM6A LEF1 PHLDB2 FRMD4A DCAF8 ARHGEF40 COA1 PPP2R3C PRKAB2 COL2A1 GRM3 SLC11A2 LRRC34 SFXN3 SCG5 LRAT LTN1 HNRNPM GAD1 TXLNG DCC ZEB1 MCOLN3 FOXN2 PGM2L1 TMA16 ZNF451 TRPC4 FANCA TMEM132C VPS8 DRC11 CPNE8 SUZ12 MMAB RBM47 OPN3 PDGFC FAM124A TPBG SHISA6 SYT11 ANAPC16 IRX2 DDX3Y ANO1 WDR72 BBS9 PUS7L TFRC EPHB2 OGA MMP16 SP4 HLA-DRB1 KCNQ5 PREX2 MOB3B NTS PWWP3B SLITRK5 NPFFR2 CCN2 MIB2 FAM162B KATNAL2 PLK2 C3orf70 TTC39C NLGN4X TNFRSF19 GALR1 PAX6 NR6A1 PLCB1 NOC2L MT1E BOC HIPK2 TFG PTPRN2 UTF1 DOCK2 PDE4D DST EPRS1 PRRC2C UAP1L1 TMEM232 ASCC3 CDC14B GSAP INPP5F POLQ RBMX IL6 LHX8 CD19 KLHL34 ZNF560 RBMS3 WWTR1 CUL4A ALPK3 MYOF NUP62 DPPA4 SORBS2 FLCN UNC13A MBP AASS TRIM24 EIF3B PALM2AKAP2 SLC41A2 AMMECR1 TRIM33 PELI1 DPP6 TMEM43 DGAT2 ITPRIPL2 IFIT3 PHETA2 SF1 ADCY2 CREB5 CXCL5 NUP210 GLIPR1 MRPL43 CCDC88A CNTNAP3 TOP2A C5orf24 MRS2 TPM3 TRABD RABL3 SLC1A4 RAPGEF2 WSB1 IFT80 SKIL RPS2 GPR37 SRSF4 DSC2 CNTNAP2 PIGM ZFR AGPAT3 NACC2 MT1M GLIS3 RGN VWDE SLC7A8 CCDC80 COBL PSMD7 ADAMTS5 SOHLH2 NR1I2 FDFT1 U2AF1 AJAP1 STEEP1 TXNRD2 INHBE TOP1 VIL1 IL13RA1 LHFPL3 GRIPAP1 POTEM SYT1 IPO9 CBLC ZFP42 FNTB POU2F3 SEC24D ZRANB3 LAYN CRACR2B NSFL1C SOX11 CCDC169 CNFN NLRP7 SPIN1 CFAP263 SMC3 RBM27 MLKL ADAMTS2 KCNC1 PAMR1 ZNF502 BCLAF1 STON2 NSMAF ANGPT1 NXPH2 YBEY SMARCC2 MRPL19 EFHC2 C3 CYTH2 DCLK1 NUP54 OPCML SLC25A4 HINT1 VWF HSD17B12 FBXO9 ZBTB20 CFAP91 TMEM64 SLC5A12 DRAXIN H3C6 TTC9C ZNF503 S100A10 ANO3 TFAP2A ETS1 RTP1 NKAIN4 ELAVL4 TTLL5 ACSL4 PRDM2 HLA-DQB1 SFT2D1 CRYZ CRISP2 DAW1 CR1L ZNF480 NOS1AP ALDH1A1 RHOBTB2 ST8SIA4 MAP4K5 KYAT1 ACTC1 PLA2G2A FANCM USP16 CA4 ZNF208 ARSL KIF21A CXCL14 NAMPT TNFRSF11A OSBPL11 KCNN3 NR2F2 BNIP3 RAB11FIP3 BNIPL PPP6R3 CST11 NABP1 B3GALNT2 SOCS2 BCL2L10 SECISBP2L MCCC2 BLTP2 DIDO1 DYM MCHR1 NLGN4Y TENM4 PIM2 ERAP1 ZNF521 DIAPH2 C5orf22 PRRT2 HEATR1 PCDHB5 ADK CHRM3 MINDY1 MPP1 SOX13 GAS1 SLC7A11 UBE2I NLRP2 PAX5 SRSF11 ZNF518B BMP2K TP53I11 ZNF257 POGZ HHIP KMT2A CCDC91 MYH2 SH2D6 ADAMTS10 TBC1D9 NDUFB1 UBE2Z EDN1 CEP57 PEX16 LEMD1 SCYL2 NRIP1 INMT TAL2 VCAN DACH1 SLC44A4 TRIM13 PNPLA3 PTPN9 SLC35D3 MAP6 POLR3G TCHP ZFAND6 TBL1Y CALD1 SPX REPS1 SMG7 SULF1 COX7A1 ZC3H7B ARMC8 PRDM14 PDE5A PF4V1 ST6GALNAC5 NKTR ANKRD11 XIAP VPS13C NIPBL SYT3 KCNMA1 MYCT1 AAK1 FAM199X EIF5A LUC7L3 ZNF585B TNFRSF11B TLL2 H1-1 RPL7A ZNF585A FAM162A ZCCHC7 NCAN DNAJC15 EEA1 LCP1 RPS27 ROR1 USP1 ANXA3 PCDHB3 MAP9 PSPH ESCO1 SYN3 ANKRD36B LRPPRC FLVCR1 PIWIL2 ATPSCKMT TMSB4Y ZNF516 GPATCH2L LOC389831 VPS29 CACNA1B CHD9 CAPRIN1 MAFG BMP7 BHLHE40 NPY GFM1 DTNA CABYR DHDH TRPC6 SP8 TFCP2 HOMEZ RBM46 ATP13A3 PNLIPRP2 ADCY8 FAR1

Column: 41467_2019_9511_MOESM6_ESM.xlsx-Sheet1-Supplementary_Dataset_2_Differentiation_marker_genes
Caption: profiles of total 97 genes comprised of 45 ectoderm markers, 56 mesoderm markers, and **2**  Supplementary Data 2
Genes (45): NEFL EN1 MAPT MNX1 SNAI2 FGF5 SOX9 SOX2 ITGA6 GATA2 GATA3 ITGA4 SYP IRF6 FAS OTX2 NGFR PAX6 NOTCH1 NOG THY1 CRABP2 NEUROG3 NCAM1 APOE NES MAP2 GBX2 ITGB1 FGFR2 CDH2 ICAM1 ABCG2 TUBB3 PAX3 CRIPTO PDGFRA FUT4 SOX10 CD44 MCAM TH HAND1 PAX7 FOXD3

Column: 41467_2019_9511_MOESM6_ESM.xlsx-Sheet1-Unnamed_4
Caption: profiles of total 97 genes comprised of 45 ectoderm markers, 56 mesoderm markers, and **2**  Supplementary Data 2
Genes (56): ACTC1 ITGAX ITGAV NGFR TBXT PECAM1 SRF ITGB1 FOXC1 TNFRSF1A MIXL1 ADIPOQ KIT HAND1 NOTCH1 CD44 TWIST1 ITGB3 CDH2 INHBA SDC1 NCAM1 GATA3 ITGA4 ABCG2 THY1 NES EOMES SPI1 ITGAM CD4 ANPEP HHEX CD36 GATA2 LEF1 NODAL CDH5 RUNX1 KDR FUT4 MYOG CEACAM1 BMP2 MCAM GATA4 ITGAL ITGA6 MYOD1 CD34 STAT3 FGF5 ICAM1 PDGFRA DLL1 MME

Column: 41467_2019_9511_MOESM6_ESM.xlsx-Sheet1-Unnamed_8
Caption: profiles of total 97 genes comprised of 45 ectoderm markers, 56 mesoderm markers, and **2**  Supplementary Data 2
Genes (27): SST SLC2A2 CDH2 SYP FOXA2 MIXL1 EOMES ITGA6 ISL1 CTNNB1 HNF1A GCG SOX7 APOE HNF1B SOX17 AFP GATA1 THY1 PDX1 PAX6 ITGB1 GATA4 NEUROG3 CDX2 GATA6 CD44

Column: 41467_2019_9511_MOESM8_ESM.xlsx-Sheet1-Unnamed_2
Caption: whether SALL3 affected DNA methylation patterning at hiPSC CpG sites. Using the Illumina Infinium HumanMethylation**4**  Supplementary Data 4
Genes (1335): ATP8B3 MNT TGFBI STX4 PTGDS PPP2R2C TTC9B TRIM47 MYPOP SLC47A1 ZNF433 CAMTA1 UBE2E2 ZNF516 LHX2 LDLRAP1 TMEM18 A1BG EXOC3L4 CDADC1 MT1X MLLT6 RHOD TXNDC11 GRIN3B TNN SLC16A8 CHRD GRIN2D ENGASE KHDC1 ZNF763 GML PCDH17 LVRN TTC7B ADRB3 WNT7B IL27RA MYT1L NMUR1 HSPA12B JSRP1 NAXD NUAK1 MEDAG CAPN1 SEMA4A CCDC88C SDCCAG8 TMF1 NOTCH3 PARD3 CAPZB GDF7 GRAP2 GASK1A TRABD2A DOCK4 SPNS2 GIPC3 ETV7 GPR157 VPS18 KCNK6 DNAJC6 SCRT2 VGLL3 MAPK8IP2 TENM2 DENND1C TSC22D3 NAPRT SLC43A2 PRR29 DLG5 SLC6A11 WNT6 C3 NEMP2 MELTF HMG20B TMEM132D ASAP1 GAS2L2 NFIX NCKAP1L ODAD3 SHCBP1L EAPP TRAPPC12 KISS1 COL9A2 STOML1 ERICH3 SLC10A4 DOK1 EVL ADCY9 ADAM19 VEGFB FN3KRP ARL6IP5 NXPH4 PRLHR STK25 VWA5B2 MYO10 EMX1 MAP7 AIRE CSPG4 TIAM2 PRKCA TIGD3 TMEM38A ZC3H18 ARHGEF3 PRKCG ADGRA1 TMEM220 ARRDC2 KCNJ3 SRRM3 SLC43A1 COL5A3 WSCD2 NPAT YBEY PDE4A HHIP NXPH1 CRMP1 PRDM6 ASPNAT RHCG GCM2 NFIC LHFPL4 VILL CCDC61 KIF21B ITPKA FAM219A ADAMTS15 CES4A DRD4 TWF2 PLXND1 KANK3 RPH3AL PTGDR2 SCRT1 ADAM11 LRRK1 PDXK ZNF831 SNED1 SLC9A8 ZNF57 RASSF4 CETP NKAIN4 NECAB2 KLHL35 DOCK7 CENPV TMEM86A GUCY2D CFAP61 WASHC3 BBLN LRRC71 YJEFN3 AMDHD1 CPNE9 SHISA7 RSPO3 UAP1L1 PLLP ERICH1 FBLN5 ITGBL1 CLEC4G SRSF4 KDM6B ZC3H12D CALY PLD4 HTT CARMIL2 ADAP1 ADARB2 COX6B2 PLPPR3 NUMBL NKPD1 SPATA18 CCDC63 IL7 PLK5 ZFAND3 RAET1L SHROOM2 FAIM2 IFFO2 POLI TXNDC15 MFSD2B FGF3 STMN3 TONSL DLGAP3 METTL24 CHRNB1 CCDC85C WNT9B RTN4RL1 IRX5 ABCA7 WNT5A TBR1 ATP6V0D1 SOX8 XKR6 ARHGAP45 CCDC88B UNC5C SLC26A1 LARGE2 SLC16A11 NTAQ1 EP400 SOX18 RSPH9 PLEKHH1 TMPRSS9 FFAR4 ACAP1 CTNNAL1 KRT27 ASXL2 CDHR1 ZBTB46 RASL12 SCGB3A1 SLC60A1 GRIN2C KNDC1 RASD2 MACF1 WNT3A VWA5B1 PHOX2A FAM171A2 CDKAL1 BSX SEMA5B TSPAN33 UNC5A AP3B2 NAPB SLC18B1 IRX4 SHKBP1 ESPN GPSM1 KCNJ8 INKA1 ANK1 ABHD15 MCU TCFL5 INHBB ABHD16A ADAMTS16 SLC6A7 PEBP4 NKX2-2 PGBD5 C1orf21 IRX6 PKDCC CR1L ADRA1D C17orf75 METTL5 CNTNAP1 TMEM143 RMDN3 CYP2F1 CD177 RHOF TBX4 FRMD4A IFI30 MEGF9 C1QL4 HLA-DOA ITGB7 ZAR1 TEDC2 MTARC1 DUOX2 DPYSL4 PWP1 ANTXR2 KIAA0930 CLMP NHSL1 B3GAT2 FSCN3 RAI1 SOX7 IGSF22 FBN2 ZFPM2 DISP2 WTIP ADAP2 C5orf15 TRIM40 IGDCC3 SH3GL2 PLXDC2 HFE GREM2 NAALADL1 TMEM132B EVC RNF187 BARX2 CDC42BPG APCDD1L NDUFS4 NPR3 SARM1 NEURL1B FNDC1 HSPG2 MT1G VGF NTN1 SHISA6 SLC37A1 PROC MAP2K6 CMIP DNALI1 LRRC34 GLIPR1L2 TALDO1 ZNF486 DNAJC27 PRSS36 DKK1 FLT3 DECR1 LPIN1 FAM53B B4GALNT3 EPC2 LGALS7B TTC39A CRABP1 VPS35L C1QTNF12 SNORC ALOX5 MT1A GNMT MYH15 DEGS2 GPC4 DPYSL3 OTUB2 VSIG10L CYP26B1 KCTD10 HTRA4 SEMA3E DHRS3 NT5C1A MTMR7 ATOH8 MAP3K6 TOP6BL SEPTIN9 ITGB5 TAMALIN GLT1D1 OLFM2 PNLIPRP2 HACE1 UBASH3B GDF6 COL23A1 ARRDC1 BARX1 SERGEF MEGF8 RFX8 PLPP4 SIDT1 NPW B4GALT1 MDN1 SHFL NPHS2 MPO RASIP1 EGFL8 FBXL14 FOXL2NB SP6 ADGRB1 PCSK9 KMT5A DHH GALR2 CACNG7 GPX7 KLB SIM1 FOXN4 EPHA8 EPHB1 MGAT5B C1QL3 DNAJB13 HLA-G TMEM242 DENND3 MTDH VSX2 CHRDL2 MAST3 HBA2 ESYT3 FOXR1 GRM6 LHCGR SLC48A1 BEST2 TSPAN10 TMEM266 EPS15L1 EHBP1L1 CABIN1 HBA1 GJC2 UTF1 HSD17B4 EMSY TFR2 SYT7 RTBDN PDZD7 SH2B2 DUOXA2 CCDC74B EFHC2 CHMP4C FZD5 ZNF609 HCN2 LHX3 GGA2 MYO1G FCRLB PTGER1 SH2D3A BTG2 CATSPER4 OCEL1 CD6 PCSK2 SRRM4 LRMDA RBFOX3 ADGRD1 WDR90 SLC5A2 ARHGEF6 UBE2QL1 TANGO6 NOTUM CASZ1 SOST XYLT1 FSD1 ACAT1 MVB12A ABTB2 SP5 CELSR3 PPFIA4 TGM7 CFAP58 ARHGAP44 GATA4 NKX6-3 SOX10 NTF3 ZNF143 TTBK1 LMNTD2 B4GALNT1 STX8 KIF19 EBF4 OPLAH PPM1H HCRT TRIM15 XYLB POU2F2 LIME1 SPTBN4 MYCBPAP CFD KAZALD1 SCARB2 KCNT1 MAN1A1 NPHP4 EBF1 TMEM161A GPC6 TNFAIP2 OTOP1 DLL1 NPEPL1 CEACAM7 SLITRK5 MAOB SYT9 GET1 AS3MT ZNRF1 TXNRD1 TIMP2 PTPN21 STX1B DKK2 MSX2 RAB11FIP2 DTX1 DUSP7 NUDT18 CYP27B1 CIAO3 BCL3 WNT10B GAK BMP8A MAP1LC3C SOD3 ARHGAP40 EPHB3 ACSS1 LTF IL17D AMN PLEKHH3 GFOD1 ZNF628 RADIL TP53INP2 GSTA4 STAC2 TMEM37 LOXL1 MICA HGD FERMT1 AKNAD1 XRRA1 IGDCC4 GPD1L ATXN7L2 KIF26B COA6 DNAJC15 PCDH20 DNASE1L2 SHISA3 ADAMTS12 LMTK1 PTPN23 SNX30 PROSER2 AIP MAGI2 TULP1 TRPM2 GLI3 ZNF423 BEND7 TMC2 TLL2 AQP2 FN3K CELF5 CWF19L1 GALNT9 ANKRD10 RIMKLA ESPNL SUPV3L1 ACTG1 GALNT18 RFTN1 THSD7B CACNA1E DGKQ TLX2 PRDM14 RIPK3 PARP15 TLX1 NKAP TAOK3 ACTL6B MRPL48 RAB11FIP3 RNF130 UPF1 NOTO F12 ECHDC2 PEX14 CLIC1 BNIP3 TCF15 TPGS1 BMP8B SLC52A3 RARG SLC32A1 NHS VSTM5 NUAK2 PIEZO2 SENP2 FKBP9 CPA2 KLK1 NR5A1 TMEM151A OXT ADAMTS17 OPCML OLFML2A RBM20 TAL1 TMEM59L SYCE1L CDH1 FGF18 KISS1R ASPG IDH2 NTAN1 GFPT2 GPC2 KCNN4 NMBR BST2 TBC1D32 RBPJL ZFYVE28 BAIAP2L2 CHP2 RUNX1 AGRN EML6 TMEM179 WNT2B RASAL1 GAB2 SYNE3 RASA3 PPP1R14A RIN3 ESAM STAB1 FEV MRPL28 SND1 ARHGAP22 PSD IAH1 SH3PXD2A SAMD11 HS1BP3 LHX5 COMP GAN ADCK5 CD300A ANO8 TNFSF9 CD72 SEMA6C IMMP2L COL20A1 PTPRG AHRR MYO3A TMEM190 FAM3D JAM3 IL10RB KCNK3 KCNQ1 CLIC3 CD38 TMIE DPP7 RHOBTB3 PRRX2 IL17RA CD7 BEST4 MMP25 WNT10A EHMT1 BNC2 FBXL16 PRSS27 MRPS27 CRISPLD2 SLC9A3 KCNK15 TRPC1 RHOT2 C6orf132 C1orf53 C2CD4B CYP2R1 FAM184B ASPSCR1 IHH THSD4 DMRT3 ZFPM1 MESP1 TULP2 KRT73 SORCS3 RAB11FIP4 TRPC6 C7orf57 TBKBP1 SFSWAP CYP4X1 ARMC12 TNFAIP8 WWP2 STARD10 TOMM20L TP53I13 GRID2IP IL36R MUC12 ITGA2B GRAMD2A HSPA12A BCAT1 ZNF555 CHAF1A ILDR2 ZNF704 TSPAN12 RBP4 ABO SLC8A2 KCNH3 APC2 TUBA8 RHPN2 PBX4 LGR5 PLCXD3 RNFT1 CTHRC1 PITX3 SYNPR SLC51A SLC27A1 TFAP2D FBRSL1 HTRA1 CYP2A6 HS3ST6 SLMAP ABHD4 NKX3-1 COL4A1 OSR1 ALX3 GP5 MPL GDA GABBR2 BIN3 PDCD6 CABP7 LGALS7 EXT1 CYP2A13 TLCD2 TRPV3 WNT1 NXNL1 PARD6G IRAK2 SMIM3 NLRP6 CSMD1 PCNX2 KIAA1614 ECEL1 SNX29 SGPP2 MICB SFT2D2 RIPK4 CCNI2 CFAP36 PRRT3 CNIH4 TBXT CPEB1 GPC5 TUBB3 RMDN2 ITGA8 SRCIN1 SHANK3 PTH1R ATP8A2 SLC2A7 HSD17B8 GOLGA8B NALCN ANKRD29 OTUD7A NKD1 COL15A1 KRT86 DLC1 VPS37D CFAP77 XKR7 SPEG SPATA6 CIMIP1 SIM2 ZNRF2 KCNK4 KIAA1671 ANKS1A RESP18 BCAN TVP23B PLA2G15 BET1 DACT3 ZDHHC8 MVB12B HLA-DRB1 AMBRA1 TNXB TRIO XXYLT1 GFRA3 CCDC74A HS3ST3B1 CAPN8 ICAM5 TTC4 FGF14 STX5 CYP26C1 WDR88 MACROD1 SLC22A16 PRTN3 CARD19 ELMO3 PRSS12 FADS6 PRSS3 GINS2 CCDC175 MYOD1 ARID5A MEGF6 NACAD SLC35D3 TUB NINJ2 HLA-DQB1 TENM4 DYNLT1 R3HDM4 DSCAML1 ROBO3 TNRC18 RFX1 OTOF MAML3 CORO6 STK38L COL4A2 LRP1 GPR83 ITGA9 DNAH17 SLC35F3 BRSK2 NHSL3 UNCX GRIK4 IQSEC1 CPAMD8 LY75 PEX5L METRNL ARHGAP15 UNC5D SHCBP1 CDH22 ANKRD44 SHANK2 LEFTY1 GPAA1 MYBL2 COLGALT2 STMN1 SCT SOCS7 CFAP46 TCEA3 LOXL3 KPTN SULT4A1 ACER3 OSBP2 RASAL3 PHLDB3 PPP1R3C DIP2C KCNS2 SPAG16 LYPLAL1 GGN GPR143 DHX58 RNF122 CFHR4 OPRD1 SMYD2 FAT1 RTN1 FOXO1 APOA1 TMEM233 SLC5A5 ANGPT4 KMT2C POLQ SCN8A HOXC13 VIM CPLX1 PRDM12 NFAM1 TRERF1 HS6ST3 VPS9D1 CA9 TTC22 CCDC85A GLP1R AHSG ESRP2 GIPR WNT11 ONECUT3 SPON1 GATA6 PRDM1 CCN1 ACADS TRADD CCNP ANKRD35 TFAP2C SBF2 ADCY4 TSLIG3C CYGB ZDHHC19 ADRA1B PODN PF4V1 MTHFD1L QDPR SUFU AVP PAPLN MXD4 NCLN SLC35E3 LIPE CRB2 CFAP91 CRAMP1 SLIT1 BSN NINJ1 ERN2 DOCK6 CACNA2D4 RIPOR1 GSC2 CACHD1 ALDH2 HSPB6 ZNF608 GDPD5 NRL MRC2 IRF2 MROH6 MBTPS2 PKD2L2 DBX2 TF APLN MYO15B FUZ KCNK12 SIX2 HRH3 SYNGAP1 ARHGAP27 LCN2 ARHGEF19 PSTPIP2 ALG1 FOXI2 MRTFB EGFLAM ZNF598 SPTBN5 CXCL6 GLI2 BAZ1B STOX2 CLDN15 ERGIC1 HERC5 DLX4 EBF3 ASIP MAP7D1 ATG16L2 CAVIN1 FAM89A RRAGD PLEK2 LRCH4 OTOP3 SLC6A5 EPHA2 CPNE5 SORT1 TUBA1A BTBD19 ARID3C UCN HBM CIMIP2C SLC17A7 AK8 ROPN1B CHRM1 VWC2 DLG2 RILP LHX4 LMX1A ATP9A RNF207 SYT11 SORCS2 COXFA4L2 NT5E MYL5 EMILIN2 RAB40B MAPK13 MED27 PXDN KLHL29 CLIP3 BMI1 TMEM181 EFNA3 INPP5A MALL CBX7 CNTNAP2 CRYGD ZFP64 EEPD1 CREB3L1 CRACDL EDC4 CDR2 AOPEP NDUFC1 SDF2L1 ADAMTS9 NKAIN3 SUSD3 ATP1A3 MT1F CDK2AP1 NYAP1 NXPH3 KCNJ9 MFAP4 LIMK1 COTL1 TRPM4 HES2 NRG1 IDUA CMYA5 PSTPIP1 F3 ARHGEF12 SLC25A46 VIPR2 DDX56 SLC7A10 C1QL1 LINGO1 SLC9A5 UNC5CL PHF19 SKOR1 CDH13 ZNF554 ARX RAB3C PPDPF RAB3IL1 MAPK8IP1 SHANK1 CHCHD6 RNF220 KIF1B GCLC SHF PRSS33 OTP SEC14L5 PON1 HIBADH VSIG2 RPSA2 ETS1 PRMT9 TTLL5 ITPKB ROR2 EPHA10 NXN SLC22A2 DPYSL5 PLXDC1 HOXB13 ST6GALNAC2 TFAP2E TMEM132C TLN2 LRRC41 CYP7B1 TNFAIP3 NODAL PIK3R6 DAB2IP AOX1 SYNPO ELMO1 ONECUT1 OLFM3 EFCC1 SCHIP1 COX7A1 FOXK1 MSI1 RGS22 LMX1B MAPK15 SFT2D1 MYOM2 ARHGDIG CIITA QPRT HSD11B2 SHROOM1 MDFI NTNG2 PIP5K1C PDSS2 CDX1 NKX6-2 ZNF783 IFT38 LGI3 ANGPT1 GATA5 TSPAN7 PAX5 AP1M2 ATP4A TPRG1 BTN1A1 HLA-DPB1 IGLON5 PTH2 ADAMTS7 TRAM2 GAREM2 RGS14 PDIA6 STARD9 ZDHHC1 DPYS SLC18A2 PCOLCE MYLK2 CLEC3B SNAI2 TRIM62 FOXP1 RPS6KA2 PLCB2 SPEF1 CRTAC1 TGFB1 TBC1D16 DIPK1C CRYL1 SOCS2 BMP7 LGTN MDGA1 PDX1 SOBP TIPE3 MYORG TFAP2B ULBP1 ZMIZ1 CNGB1 STIM1 ASB18 PBX1 NKX1-2 SLFN12L FMNL2 STMN2 DOK6 TECPR2 GJD2 NTM EPO CGRRF1 ELP6 HPCAL4 LBX2 LINGO3 TBX2 STX6 ARPC1B HOXB1 ADORA2B CIMIP5 PRRT1 PITRM1 ALX4 CIT DCP1A SSC5D ABCG5 ADCY2 PDZRN4 CRHBP EXOC2 CFAP161 GNA14 GGT7 ATP10A PFKFB3 PRRT4 FBXW4 ONECUT2 TEAD1 SCCPDH EIF2AK4 VSTM2B ATG9B SYNGR3 ADGRL4 EGR1 TTLL8 ERI3 KCNQ3 KRT3 PLCD1 ARL5C MIMS2 SYDE1 KLF16 PACS1 UNC13A CPNE8

Column: 41467_2019_9511_MOESM9_ESM.xlsx-Sheet1-Unnamed_1
Caption: DNA methylation sites in hiPSCs, which is consistent with the observation in DNMT3B knockout hESCs1**5**  Supplementary Data 5
Genes (368): PARP11 MBNL3 LONP2 GOSR2 C1GALT1C1 SP8 PAN2 RAG1 PDGFC HCK NIPAL1 PHF20L1 DPP10 OSBPL6 CA4 CHRM3 EVA1B MAGEA4 GTSF1 COMMD3 SYK SLC5A12 FZD10 TOX ADRA2A PI15 MGAT4C RASEF LAMP3 CD302 BMP7 NCAM1 P2RX4 AZGP1 EEIG2 SSBP2 DLL1 MACROH2A2 ETNK1 LMO4 GLDN FIBIN NEDD1 CRLF1 C11orf96 PRKG2 MOB3B KATNBL1 HIP1R WASHC3 ADAMTS20 HPGD SCGB3A2 AKR1C2 CACNA2D3 SH3BP5 FAR2 ZNF680 SIRT4 RAI1 PCDHB8 VIRMA CDKL1 H1-0 KCNJ8 LAMB1 ZNF829 SMUG1 ENPEP AHRR TPD52 ANAPC7 TIGD7 APCDD1 ZNF677 MID2 CELF4 ZNF585A ID1 RPL31 CDC14A JAM2 ELAVL4 GAS2L3 DPPA5 PPHLN1 RAB3IP GADD45G CLDN4 VAV1 SELENOP FAM227B MPPE1 SLC4A8 ADAMTS6 KRT7 HTR2C ABHD11 ACVR1B CDK3 VPS37B PRKCH CAD IRX3 ERBB3 NFE2 CIT CYP2E1 DYNC1I1 TMT1A DACH1 MIGA1 PLEKHA2 PCDH7 NFYB BST2 CYP26A1 LIN7A GAS6 TLR3 PLCB1 CLMN MT1E MTA3 RFLNA DENND5B BNIP3 ARHGEF19 MT1H CD52 HHEX DPY19L2 GCN1 AP3S2 THRB PTAFR ZNF350 SLC16A3 GPR37 PDGFA TBC1D1 EPB41L3 ZNF239 AGK ALDH5A1 DAZAP2 NFATC1 GPM6A USP30 SERTAD4 CCL28 DENND1B IFIH1 MVB12A CCDC50 TRIM38 AKR1C3 SHISA3 LRRC75A GLIPR2 TMEM255A PCDHB2 KCNJ1 LPAR6 PCDHB13 FBXL14 MT1X SPINK5 ACACB MEDAG HHIP NDUFA10 PCDHB10 EPS8 TESC TSPAN31 LETMD1 SMARCD1 POU6F1 ZNF596 SPSB2 ZNF157 ZNF34 DHRS2 PXMP2 CD1D MT1F AP2A2 RAB4B ZNF516 TBC1D15 MT2A MAGOHB EMILIN3 RNFT2 ATP8B1 GALNT6 ARRDC4 ETFRF1 GUCY2C NEFL PTGR3 HES5 ST6GAL2 ZFP28 HNMT CDC42EP5 PACRGL STX2 ANTXR2 KRAS XG TSFM SGMS2 MAF PCDHB12 ATP23 REPS1 SCNN1G MMAB VEZT NACC2 TSPAN18 ELAPOR2 MYO7B KITLG AFF2 RASSF4 TCHH NACA MEIS2 SCD5 THAP2 ZNF585B PPM1H PAH VENTX SNX13 PWWP3B INSM1 FGF4 NFIA PLBD1 NAP1L1 PCDH8 CHD3 MON2 NOS1 DDIT4 PPP1R3B ZNF501 CXCL5 WDR13 ZNF300 PDCD5 ZNF10 TMCO4 PROM2 FABP6 ACSM3 C1RL EFHD1 C14orf39 WLS IGSF11 RAB25 TROAP MYNN FGFR3 CCBE1 LCP1 DDIT3 ACTR3 SPATA17 FAM20A GNG8 GSAP PCDHB15 VWDE RILPL2 WDR72 STON1 MTERF2 SLC44A1 PCDHGA4 CXCL12 CDK2 CTCFL ZNF814 GNS ASTN1 LAMA2 SMTNL2 MPHOSPH9 ID4 P3H2 PDK1 CAMK2N1 SCRN3 CCDC91 OPCML MT1G CRYL1 MB KICS2 ST6GALNAC5 TET2 LEMD1 H2BC12 RBMS3 SIAH1 USP46 ACOT8 BACE2 NPTX1 SEPTIN6 KIT PRMT8 TMC4 NKAIN2 BMI1 TXNIP ERAP1 RIMKLB MT1HL1 ALG10B SLCO1A2 RBPMS CABP7 MBD6 PCDHB16 ADIPOR2 MCTS1 BTN3A3 TFAP2C ACVR1C GABRG2 SLC10A4 KLHL14 PCDHB5 KLK6 HNRNPR PLCB4 CTDSP2 GUCA1A CBX5 CLIC2 CCR10 SP140L TCF12 ZNF75A ELAVL1 SLCO1B1 SUDS3 CFAP20DC NEDD4L PPP1R1C BCAS3 MYB FKBP4 GAS1 RSPH9 FOXP1 PSMD9 DCX IL20RB LEF1 CDH6

Column: 41467_2019_9511_MOESM9_ESM.xlsx-Sheet1-Unnamed_7
Caption: DNA methylation sites in hiPSCs, which is consistent with the observation in DNMT3B knockout hESCs1**5**  Supplementary Data 5
Genes (158): PM20D2 CSPG5 HSPB2 SERPINE1 TEAD1 KCNK10 FABP3 COL12A1 MAP1B CCND2 MYO1B SP140 LRRC17 FAM117B GNA14 ANAPC15 SMC3 SYN2 CCN1 NPFFR2 HSDL2 TRPC4 VASH2 E2F5 PDP1 PKP3 FOSL2 CBR4 DIP2B ST8SIA1 TNIK TEAD2 TNNT2 CRIPT HPSE SH2D3C TM7SF3 FAM177A1 NRP2 TIMM17A PPP1R17 ZNF770 STMN4 NR0B1 SLC4A11 PPP4R4 ATIC SHISA9 PNLIPRP2 NR1I2 MAP2 SEPSECS STMN2 PRR7 HAS2 VIM PROK2 DGKI NSG1 SERPINB3 SYT11 LMCD1 POU2F3 KDM4C PGM2L1 SORBS2 FANCM LEFTY2 PHETA2 KLF8 DNAJC13 FCRLB AP3B2 ANXA1 REPS2 AK4 TM4SF18 MYC TRIM4 TAGLN SNAI2 EME2 HDAC8 ANGPT1 CST6 NEBL EMP3 RGS5 POLH SQLE COL11A1 TM4SF1 AFP SAMD4A HMOX1 CHST2 MYOF ADM PDE12 STON2 RYR1 ERICH5 UBR3 ALKAL2 NEK6 TCL1A EIF3J C19orf33 BCL2L10 MYOCD BCAT1 NEDD9 C1QTNF7 PAGR1 ANXA2 ACTC1 TNMD LPP IZUMO2 MRGPRF FAM204A RNF144B NCAN GNG2 GDF15 CH25H EDEM3 CNRIP1 GJC1 DNM3 CREB5 HEATR1 PECR ENPP6 DCC TIMP3 JUN TEK TAF5L TNFAIP6 PTX3 AIFM2 DNAJA4 MRPL19 CXCR2 TSPAN7 SEPTIN7 CAV1 DDR2 SERPINB4 CCDC82 SLC30A7 MBTPS2 SIT1 BECN1 ENPP2 ATP2C1 LEFTY1
